Paper: PMC3207913
Gene lists read by software from the paper's tables and supplementary files (Rummagene). Names were converted to human gene symbols, whatever the organism studied; row order is not kept.

Column: 1471-2393-11-74.pdf-3-Gene_Symbol
Genes (46): BUB1B, C7, CCNE2, CD28, CDC6, CENPK, CENPU, COXFA4L3, DDX17, DTL, EAF2, ERAP2, EVI2A, FCGR1A, GAPT, GZMH, HAMP, HBG1, HELLS, HLA-DQB1, ID2, KLF5, LILRA3, LOC389831, MCM10, MCM2, MCM4, MRPL43, PBK, PCLAF, PLEKHG1, PLPP1, RRAGD, RRM2, SPA17, STK17B, SVEP1, TFCP2L1, TFEC, TGFBR3, TREM2, TRIM13, TYMS, UHRF1, ZNF367, ZWILCH

Column: 1471-2393-11-74.nxml--Gene_Symbol
Caption: samples in both groups, strict thresholds were applied and only genes that exhibited a **2**  Differentially expressed genes in dystocic laborERAP2C15orf48HLA-DQB1LOC389831HBG1CCNE2KIAA0101ID2C7LILRA3TRIM13MLF1IPDTLCD28LOC283788TFCP2L1RRM2EVI2ATYMSEAF2ZNF367MCM4MCM10KLF5CENPKHELLSCDC6GZMHDDX17MRPL43HAMPMCM2GAPTRRAGDTREM2PBKSVEP1TGFBR3PPAP2AUHRF1TFECPLEKHG1ZWILCHSPA17STK17BFCGR1AMAFIPBUB1BBHLHE41MCM5ATP8B1UBE2TATAD2OXR1EZRAQP3MAD2L1GIN1RGS17LOC642236ITGB3BPPOPDC3FCGR1BLOC253039PRIM1CLDN10
Genes (61): AQP3, ATAD2, ATP8B1, BHLHE41, BUB1B, C7, CCNE2, CD28, CDC6, CENPK, CENPU, CLDN10, COXFA4L3, DDX17, DTL, EAF2, ERAP2, EVI2A, EZR, FCGR1A, GAPT, GIN1, GZMH, HAMP, HBG1, HELLS, HLA-DQB1, ID2, ITGB3BP, KLF5, LILRA3, LOC389831, MAD2L1, MCM10, MCM2, MCM4, MCM5, MRPL43, OXR1, PBK, PCLAF, PLEKHG1, PLPP1, POPDC3, PRIM1, RGS17, RRAGD, RRM2, SPA17, STK17B, SVEP1, TFCP2L1, TFEC, TGFBR3, TREM2, TRIM13, TYMS, UBE2T, UHRF1, ZNF367, ZWILCH
